Paper: PMC12537927
Gene lists read by software from the paper's tables and supplementary files (Rummagene). Names were converted to human gene symbols, whatever the organism studied; row order is not kept.

Column: 41467_2025_64302_MOESM4_ESM.xlsx-Fig_2l-Figure_2l_Average_protein_levels_pg_ml_of_asthma-related_cytokines_in_lung_tissues; 41467_2025_64302_MOESM4_ESM.xlsx-F_Sup_8c-Supplementary_figure_8c_Average_protein_levels_pg_ml_of_asthma-related_cytokines_in_BALF
Genes (9): IL22, IL10, IL17A, IL9, IL4, TSLP, IL13, CCL17, IL5

Column: 41467_2025_64302_MOESM4_ESM.xlsx-Fig_7h-Figure_7h_Average_protein_levels_pg_mg_protein_of_asthma-related_cytokines_in_lung_tissues
Genes (5): IL4, IL13, TSLP, IL5, IL17A

Column: 41467_2025_64302_MOESM4_ESM.xlsx-F_Sup_10a_b-Supplementary_figure_10a_Plasma_cytokine_levels_pg_ml_in_children_with_asthma_and_their_age-matched_healthy_controls
Genes (7): IL4, IL22, IL5, IL13, IL9, IL17F, IL2
